Gene lists read by software from the paper's tables and supplementary files (Rummagene). Names were converted to human gene symbols, whatever the organism studied; row order is not kept.

Genes (5): TSR1, TLN1, SMAD3, FBN1, COL3A1
Column: ijms-26-11072.nxml-Table_2-Major_Genes

Paper: PMC12652359
